Paper: PMC4353785
Source: Rummagene, which extracts columns of genes from supplementary tables. Genes are given as human symbols even where the study used another organism, and not in the table's order.

Column: etm-09-04-1455.pdf-0-Gene; etm-09-04-1455.pdf-1-Unnamed_0
Genes (5): TLR3 TLR1 TLR9 TLR4 TLR2
